Paper: PMC7131892 (part 88 of 222)
Gene lists read by software from the paper's tables and supplementary files (Rummagene). Names were converted to human gene symbols, whatever the organism studied; row order is not kept.

Column: NIHMS1554664-supplement-Sup_DataSet_4.xlsx-GO_ASD_AB-Unnamed_137
Genes (32): ABCC4, C4BPB, C9orf72, CHRNB1, CLCN1, DYNLT2B, FGF3, GOLGB1, GRM5, IDH1, LACTB2, LDB1, MAPKAP1, MKKS, MTDH, NHERF1, P2RY1, PDIA3, PDXP, PLXNB1, PTPN14, RAC2, RAC3, SCGB1A1, SF3A3, SGMS2, SLC6A12, TBC1D19, TRPC3, UMPS, VANGL2, VCP

Column: NIHMS1554664-supplement-Sup_DataSet_4.xlsx-GO_ASD_AB-Unnamed_138
Genes (30): COX17, DACT2, DENND1A, EIF6, EP400, GPR15LG, GSG1L, HAUS3, IRF1, KIF25, KISS1, LRRIQ4, PTPRQ, RAPGEF2, RNF180, RPS3, SIGMAR1, SLC38A1, SPTA1, SPTBN2, SUPT6H, TACR1, TADA1, TPM4, TWSG1, UTP23, WRN, XRCC3, ZEB1, ZNF804A

Column: NIHMS1554664-supplement-Sup_DataSet_4.xlsx-GO_ASD_AB-Unnamed_139
Genes (32): ARAP3, ATM, CATSPER4, CDH2, CTSC, DDX31, EIF2AK4, ENPP6, ETFBKMT, EVPL, GGCX, GPR27, H2BC18, HAUS5, IL1B, IL2, JMY, KIF5B, MINDY3, NDUFB1, NLGN1, PCID2, PDX1, PIK3R4, PLA2G4B, PLXNB1, POLL, PPRC1, SHH, SLCO1B3, TATDN1, YIF1A

Column: NIHMS1554664-supplement-Sup_DataSet_4.xlsx-GO_ASD_AB-Unnamed_140
Genes (30): ADCY1, APOA5, BECN1, CCT2, CDK5R2, CDKN2A, CHD7, CNIH2, CUL4A, DLL4, DNAJB12, FABP5, GABRR2, HMGN1, INSR, JAZF1, METTL3, MORF4L1, P2RY1, PDCD11, PROC, PRPF40A, RDH16, SHISA6, SNX19, SNX25, SRP68, TIRAP, XRCC3, ZBTB1

Column: NIHMS1554664-supplement-Sup_DataSet_4.xlsx-GO_ASD_AB-Unnamed_141
Genes (31): ALDH7A1, ANXA11, APOA4, ATP13A4, BLM, CACNA1H, CDH2, CYP1A2, DSCAM, FGG, FNTB, GABPA, GBX1, IL18, INA, KDM4B, MAPK7, NEUROD2, OR4D1, PLEK, PPARGC1A, PPP1CC, RAB1B, REXO4, RIPK3, RPS3, SCRT2, SERINC1, TK2, TRAF2, XIRP1

Column: NIHMS1554664-supplement-Sup_DataSet_4.xlsx-GO_ASD_AB-Unnamed_142
Genes (30): ADAM9, ARHGAP9, ARRB2, B4GALNT2, CHORDC1, CHRNG, DCTN2, DLG5, DLGAP1, DSCAM, EI24, EPO, FGB, GAP43, HELB, HMGA2, IGLL1, LIPC, MADD, MAPT, NFE2L2, PCLAF, PPARD, RNF20, RPP30, SLITRK5, SVIL, TRNP1, VIL1, WDR93

Column: NIHMS1554664-supplement-Sup_DataSet_4.xlsx-GO_ASD_AB-Unnamed_143
Genes (29): ALCAM, C2CD2L, CBL, CLSTN1, DCTN2, DTL, EIF2AK4, ELMOD1, FRS2, HHEX, ITPR1, KCNJ2, LILRB2, LRRC8B, NETO2, NFKBID, PDGFA, PPARGC1B, PRPF40A, SEC24C, SIRT3, SLC16A10, SMARCA4, SMPD1, STXBP3, STYXL1, TERF2IP, TUT1, WNT3A

Column: NIHMS1554664-supplement-Sup_DataSet_4.xlsx-GO_ASD_AB-Unnamed_144
Genes (30): ACER1, AKAP6, C1QTNF1, CACNA1E, CAPZA3, CD300A, CDH2, CDK5R1, CLSTN1, DYNLL2, ENDOD1, GREM1, HDAC1, HIPK3, LIF, MAML3, NR4A2, NRG1, PARP1, PCDHB1, PEX1, PRDM16, PRR7, RASAL1, RIPK3, SH3RF1, SHOX2, SLC22A2, SNX21, UVRAG

Column: NIHMS1554664-supplement-Sup_DataSet_4.xlsx-GO_ASD_AB-Unnamed_145
Genes (29): AHCTF1, ARHGDIB, ARNT, ATP6V1F, BASP1, BET1L, BRSK2, CAMKMT, CAPZA1, CDC50A, CORO1C, DEGS2, FOXJ1, IDO1, KLHL9, LGALS9, PHB1, PLCL2, POT1, PREX1, PRNP, ROBO1, RPS9, RYR2, SKI, SYNPO, TOPORS, TRIP12, ZC3H12C

Column: NIHMS1554664-supplement-Sup_DataSet_4.xlsx-GO_ASD_AB-Unnamed_146
Genes (29): ALCAM, CALM1, CALM2, CERS3, CLIC5, CPSF7, CRACR2A, ELK4, F2, FOXM1, GOT2, GRIN3A, INO80, LAMB2, LEP, MFN2, MFSD2A, MS4A1, NRXN1, PPARGC1B, PSMG2, RARA, SEMA3E, SMC5, SNCA, SYNPO, TBC1D30, TK1, TLN2

Column: NIHMS1554664-supplement-Sup_DataSet_4.xlsx-GO_ASD_AB-Unnamed_147
Genes (29): AK9, APOBEC1, ATP1B2, CFL1, CTBP1, CTNNB1, DLL1, DUSP16, EXOC3, FZD4, GAP43, HMGCLL1, LGALS3, MCFD2, MIDEAS, MPL, NCK1, NECTIN2, PLA2G4F, PSD4, RNPS1, RPS27A, SACM1L, SLC4A9, SNTB1, SOCS5, TMOD2, UBB, UBC

Column: NIHMS1554664-supplement-Sup_DataSet_4.xlsx-GO_ASD_AB-Unnamed_148
Genes (29): ARHGAP35, B3GNT2, CD1D, CDKN1B, CHTF8, CPT1C, DENND1B, DPY19L4, EXOC7, F3, FGG, FLOT2, GABRG2, GAS1, KIF1C, MED19, MYD88, NIPSNAP2, NOCT, NPPA, PRC1, RIC8B, SCN1A, SDCBP2, SLC26A6, SNCG, SYNPO2, TRPM4, TTBK2

Column: NIHMS1554664-supplement-Sup_DataSet_4.xlsx-GO_ASD_AB-Unnamed_149
Genes (28): ALDOA, ATP8B3, CHMP2A, DAB1, DCP1B, DDX19B, DSCAM, KAT6B, KCNG2, LILRB2, MCF2L, NPR1, OR10A4, PARM1, PLA2G2F, PRMT2, PTPN6, RACK1, RND1, SERPINC1, SHISA8, SLC27A6, SMAP1, SPTBN2, TRAK1, TRAPPC5, TRPM8, VTCN1

Column: NIHMS1554664-supplement-Sup_DataSet_4.xlsx-GO_ASD_AB-Unnamed_150
Genes (27): ACE, AP5Z1, CFL1, F10, FBXO45, FOXH1, GMFG, GUCA1B, KCNMB1, KIF1A, LPAR3, MAPK15, MX1, NCOA7, PCDH9, PRNP, PRR7, PTPN11, RAD9B, RSAD2, SKI, SLC12A7, SLC25A4, STMN1, TACR3, TAS2R13, UBB

Column: NIHMS1554664-supplement-Sup_DataSet_4.xlsx-GO_ASD_AB-Unnamed_151
Genes (28): ABCC5, CEBPB, CIB1, CNIH2, COPG1, CREB1, DAG1, DCLRE1C, DPP3, DSCAM, DUSP2, FBXO5, HIP1R, IL6ST, ITGAM, MAML1, MAP10, NPAS4, NRXN1, OR5C1, POLH, PRLR, PTH, RFTN1, TNFRSF13C, TNNT3, USF1, VIL1

Column: NIHMS1554664-supplement-Sup_DataSet_4.xlsx-GO_ASD_AB-Unnamed_152
Genes (28): ADIPOQ, ANKLE1, ANXA1, ATP6V1E1, BAIAP2, CLCN2, CREB3L2, DNMT1, EXOSC10, GPR37, HIP1, ICOSLG, INPP5J, JCHAIN, LAMB2, NUP62, PAXBP1, PFKM, PTPRM, RGR, RND1, RPP38, SEZ6L2, SNURF, SRSF2, STK38, TRIM23, VAMP8

Column: NIHMS1554664-supplement-Sup_DataSet_4.xlsx-GO_ASD_AB-Unnamed_153
Genes (27): ACAP2, BAIAP2L2, BNIP3, CFL1, CLEC10A, DAB1, DCP2, FSHR, GMEB1, GNA13, HAVCR2, HCAR2, JUP, LBH, LILRB2, LRRN1, MCM3AP, OR5F1, PAN3, PHACTR1, PID1, PTCH1, SLC4A3, SNF8, TOP2A, TRAPPC6B, ZBTB7B

Column: NIHMS1554664-supplement-Sup_DataSet_4.xlsx-GO_ASD_AB-Unnamed_154
Genes (26): ABAT, AMIGO3, C1QTNF1, CHD1L, CHRNB2, CTBP1, DTX1, ECT2, GAS6, GLS, GRIN1, IFNA6, MAPT, MYO1B, MYSM1, PDXP, PELO, PLA2G1B, PPFIA1, PPP1R3A, RPL4, RPS3, SWAP70, TNKS, WDFY3, ZNF451

Column: NIHMS1554664-supplement-Sup_DataSet_4.xlsx-GO_ASD_AB-Unnamed_155
Genes (26): BAG2, COPB2, DAG1, DES, DHX30, ELF3, FAM3B, FCRL3, HK1, IFNA8, IL20RB, LCP1, LIG4, LRRTM4, NPRL2, PLD2, PRICKLE2, PRMT2, RAB3GAP1, SHARPIN, SHTN1, SLFN13, TMC2, TOP2A, TRH, VTCN1

Column: NIHMS1554664-supplement-Sup_DataSet_4.xlsx-GO_ASD_AB-Unnamed_156
Genes (26): ADGRB1, ANAPC2, ATR, CADM2, COX6A2, CRTC2, EFNA5, EME1, ERC2, FEV, FIGNL1, FZD4, GPNMB, HMGA2, IKZF3, INPP5K, MBOAT1, PHACTR2, PROS1, PSMD14, PTPRM, RSAD2, SENP2, SLC25A12, SNX6, SOCS2

Column: NIHMS1554664-supplement-Sup_DataSet_4.xlsx-GO_ASD_AB-Unnamed_157
Genes (26): ATP1A4, BDNF, CSRP2, DNAJB14, FN1, FOXH1, GLMN, GRIN2A, IL6ST, LRFN4, MOV10, NPPB, NRBP2, OR8K1, PLA2G6, POLD4, PPP2R5D, RAC1, RYBP, SLC1A4, SPTLC3, SYT5, TERF2, TRPV2, WNT4, XDH

Column: NIHMS1554664-supplement-Sup_DataSet_4.xlsx-GO_ASD_AB-Unnamed_158
Genes (26): AKAP1, ANXA1, APOE, CNOT8, DUSP22, ELMOD3, FBXO45, IGHMBP2, IL23R, IL6, INSIG1, LRRK2, NRXN1, OR5M9, PDE4B, PHOSPHO1, PINK1, PTPN2, RAB11B, SCP2, SFMBT1, SHISA5, SYT4, TAL1, TYMS, YES1

Column: NIHMS1554664-supplement-Sup_DataSet_4.xlsx-GO_ASD_AB-Unnamed_159
Genes (26): ACER2, ADCY7, AMIGO1, ANKS1B, APEH, APOC1, ATP8A2, CD55, CTSL, MARCHF7, NDUFS2, NFIA, NNT, PCDH15, PCLO, PITPNA, POLE, RAB3GAP1, RHOG, SAP30, SLC35D1, SPHK1, STMN3, SWAP70, TATDN2, VCAM1

Column: NIHMS1554664-supplement-Sup_DataSet_4.xlsx-GO_ASD_AB-Unnamed_160
Genes (25): ADGRB1, ATP13A3, CCNB1, CITED2, CNTNAP2, DYNC1H1, EXOG, GAK, HAVCR2, HK2, HLX, HMGCR, LPCAT4, MYO5A, NCSTN, NLRP3, PAWR, PIK3CA, PLA2G4A, RNF123, SH2B1, SOS1, SYN3, TULP4, UBC

Column: NIHMS1554664-supplement-Sup_DataSet_4.xlsx-GO_ASD_AB-Unnamed_161
Genes (26): ADGRB1, BBS5, CACNA1E, CACNA2D4, CACNB4, CTC1, CTNND1, DFFA, ERRFI1, FBH1, FHOD3, FZD4, HK3, IHH, IL10, IL31RA, PCLO, PDE4D, PLAAT3, PLG, RCC2, RGS2, SERPINA1, SNX9, SUN3, TEC

Column: NIHMS1554664-supplement-Sup_DataSet_4.xlsx-GO_ASD_AB-Unnamed_162
Genes (26): ANKLE1, ANXA2, APC, AURKB, AZI2, BCR, BDH1, CALM1, CCL21, CCNH, CNTN2, COPA, FBXW8, HDAC11, KMO, NMT2, PARK7, PIM3, PPP2CA, PTPN11, RC3H1, SHMT1, SPTAN1, SUN1, TBX20, UNC13A

Column: NIHMS1554664-supplement-Sup_DataSet_4.xlsx-GO_ASD_AB-Unnamed_163
Genes (26): ACER2, ADIPOQ, AZGP1, BDNF, CHMP2A, COX7A1, DHX34, EFNA5, F5, FAM3D, IFI16, IL6, INTS1, LRIG2, MACROH2A1, MAGI2, MAPK15, MED30, NCF2, OR14K1, PLAU, RGS4, RPS17, SIT1, TGFBR2, USP30

Column: NIHMS1554664-supplement-Sup_DataSet_4.xlsx-GO_ASD_AB-Unnamed_164
Genes (26): ACTG1, ADIPOQ, ANG, ANXA1, ATP7B, CAPZA2, CPSF4, DBNL, FDXR, GBA1, GTF2A1, HIP1R, HMGB2, IFNA21, KAT2B, LY96, MYORG, NAT10, PLA2G2D, RGS2, SELENOT, SHISA7, SLITRK6, SPTA1, TIGIT, ULK1

Column: NIHMS1554664-supplement-Sup_DataSet_4.xlsx-GO_ASD_AB-Unnamed_165
Genes (26): ACOX1, ARFIP2, ARL2, ATP5MC2, AVIL, CITED2, CLDN7, DCTN1, FLRT2, GPHRA, GRB2, HTR1A, IL21, MNDA, MYO1G, NFE2, NOP10, NSD1, PIEZO2, POLR3K, PRKAR2A, ROBO2, SHISA6, SIPA1L2, TAF3, TWF2

Column: NIHMS1554664-supplement-Sup_DataSet_4.xlsx-GO_ASD_AB-Unnamed_166
Genes (26): ABCB10, ANKRD28, C4BPB, CLEC4G, CPLX3, CTLA4, E2F7, EPHB1, ESPL1, FLRT2, GP5, HLX, LANCL2, MEIOB, NPLOC4, P4HB, PCDHGB1, PDE5A, PRKAA2, QSOX2, RGS4, SH2D5, SLC2A1, TBXT, TMEM86B, USP4

Column: NIHMS1554664-supplement-Sup_DataSet_4.xlsx-GO_ASD_AB-Unnamed_167
Genes (25): ABAT, AGL, ARFGAP3, ATP6V0C, CDH4, COPS2, DACT2, DCTN5, DHX9, F13A1, GNAI2, HNRNPA1, IL10, JCHAIN, LEF1, LIN9, LYN, NOL9, OR4K1, PRKCD, SLC19A2, SRC, STK11, TH, THBS2

Column: NIHMS1554664-supplement-Sup_DataSet_4.xlsx-GO_ASD_AB-Unnamed_168
Genes (25): ABCD3, APOA1, BGLAP, CBLB, DDX56, DOC2B, ENPP7, ERCC3, GOT2, HAAO, IL15, ISG15, MTSS2, NEMP1, PCLO, PIP5K1C, PPP3CA, PRKCB, PTPN11, SIPA1L1, TACSTD2, TBX20, TLR4, TTN, USP44

Column: NIHMS1554664-supplement-Sup_DataSet_4.xlsx-GO_ASD_AB-Unnamed_169
Genes (24): ABAT, BRIP1, CASP3, CD27, CISH, DNM3, EFNA5, GNAQ, GPR12, HEY1, IL33, IRF1, MAPT, NAB2, NRXN1, PDCD6, PDHA2, PPIA, PPP1CC, RAB3GAP2, RPP14, SLC35A3, STAT6, VILL

Column: NIHMS1554664-supplement-Sup_DataSet_4.xlsx-GO_ASD_AB-Unnamed_170
Genes (24): APOA1, CKAP2, DLGAP2, DNASE1L3, E4F1, EIF4G1, GRIN2A, MAP6D1, MED30, MUC1, NF2, OPRL1, PDPK1, PEMT, PPEF2, PTPA, SHH, SIT1, SLIT1, SMAD3, SRC, SUCLG1, TRAPPC2B, YME1L1

Column: NIHMS1554664-supplement-Sup_DataSet_4.xlsx-GO_ASD_AB-Unnamed_171
Genes (23): ADGRB1, ARAP3, ARC, BTBD9, CA14, E2F6, ERBB2, GTF2A1, IFNA21, KDM3A, KIT, MAGI2, MED1, PARVB, PIK3C2B, PRKG1, SYCP1, SYK, TBC1D4, TERB2, TOR1B, UCN, ZC3H12A

Column: NIHMS1554664-supplement-Sup_DataSet_4.xlsx-GO_ASD_AB-Unnamed_172
Genes (24): ARL1, ATF5, ATP10B, BDH2, CD1D, DACT1, DYNLL2, FOXA2, GRIN3A, IRF4, IST1, LMO1, NF2, PLA2G6, PPIA, RFC4, SBF2, SHISA7, SMG5, SOD1, SUN5, TMEM59, TMOD1, TOR1A

Column: NIHMS1554664-supplement-Sup_DataSet_4.xlsx-GO_ASD_AB-Unnamed_173
Genes (23): APAF1, ARG1, BMPR2, CDK5RAP2, DRD1, DSCC1, ERRFI1, EXO5, EXT1, F10, IGF2, IL18BP, NDUFAF2, NSD1, PDLIM7, PJA2, PKD1L1, PPARA, SYT6, TEPSIN, WNT7B, XCL1, ZFPM2

Column: NIHMS1554664-supplement-Sup_DataSet_4.xlsx-GO_ASD_AB-Unnamed_174
Genes (23): ANXA6, ARHGAP32, ATRIP, BMPR2, DMRT1, FZD9, KIF13A, LEF1, LRRC55, NCAPH, NDUFS4, PARK7, PGLYRP3, PRKN, PROZ, RORC, SEMA4D, SLC16A7, SNAPC4, TMC8, TMIGD2, UBA52, VGLL2

Column: NIHMS1554664-supplement-Sup_DataSet_4.xlsx-GO_ASD_AB-Unnamed_175
Genes (23): AKR1C1, ANXA1, ASH1L, C1RL, CD320, CERS1, COX6C, CPEB1, DUSP10, FGF23, GFI1B, HMGB2, IFNA2, MAJIN, MYO7A, PCBP2, PIP, RDX, RGSL1, SCAND1, SHISA6, SS18L1, STATH

Column: NIHMS1554664-supplement-Sup_DataSet_4.xlsx-GO_ASD_AB-Unnamed_176
Genes (23): CASP3, CD27, CD300A, DEPDC7, FXN, HIF1AN, ITPKB, JUNB, KIF23, LRRK2, MAD2L2, NPC2, OR3A3, PINX1, PLA2G4E, PLET1, POU3F2, RPL37A, SHISA9, SNX14, SPTBN5, STAT5A, TOR1AIP2

Column: NIHMS1554664-supplement-Sup_DataSet_4.xlsx-GO_ASD_AB-Unnamed_177
Genes (23): ADRA1B, ASXL1, ATAD1, CALM3, CTNNB1, FBP1, FLRT2, HMGB1, IVNS1ABP, LYN, NOLC1, NRAP, PLA2G2A, POLG2, RELN, SKAP1, SLC17A5, TBC1D15, TEC, TRIM54, WNK4, WRN, ZC3H8

Column: NIHMS1554664-supplement-Sup_DataSet_4.xlsx-GO_ASD_AB-Unnamed_178
Genes (23): ABCG1, AJAP1, ATF7IP, CLN3, DYSF, FADD, GADD45A, GRIN2B, HSPD1, KIF11, MAPT, MYO5A, NDUFB6, PCF11, PIK3CA, PRKCB, PRKCG, RPL12, SLC30A1, TEN1, TET1, TNFRSF11A, TNFSF11

Column: NIHMS1554664-supplement-Sup_DataSet_4.xlsx-GO_ASD_AB-Unnamed_179
Genes (21): AQP7, ARHGAP9, ASAH2, BCL2L1, BMS1, CCDC88B, CFAP410, CTNND1, FANCD2, ID4, KIF20B, NAB2, NF1, RGS2, SEMA4D, SIGLEC10, SIPA1L1, SLC35B1, TMOD3, TSPAN8, VPS36

Column: NIHMS1554664-supplement-Sup_DataSet_4.xlsx-GO_ASD_AB-Unnamed_180
Genes (21): ABCC11, AZGP1, BCL10, DLL1, DNA2, DNM3, HINFP, IL7R, MYO1G, NCKAP1L, NFKBIZ, OSTN, PLA2G2E, RGS4, RNASE7, SMAD3, SPATA46, SRC, TCHP, TRPV5, VCP

Column: NIHMS1554664-supplement-Sup_DataSet_4.xlsx-GO_ASD_AB-Unnamed_181
Genes (21): AKR1C3, BMPR2, CKS2, CPSF2, CRY2, F2RL3, GBP1, IL12A, NXNL1, OPA1, PELI1, PGLYRP2, PIF1, PIK3R1, RBPJ, RPS6KC1, SIAH1, SMARCAL1, SMARCC1, STOML2, XCL1

Column: NIHMS1554664-supplement-Sup_DataSet_4.xlsx-GO_ASD_AB-Unnamed_182
Genes (21): ARHGEF15, ARL2, ATOH8, ATP5F1C, BBS4, CENPE, DAB2IP, FABP3, INPP5D, JUP, LAMA2, OR7G1, P3H1, PPAT, PREX1, PRNP, RAG1, RORC, SLC22A4, SPN, TNFRSF21

Column: NIHMS1554664-supplement-Sup_DataSet_4.xlsx-GO_ASD_AB-Unnamed_183
Genes (21): ADORA2A, ARHGAP40, CERS6, CLCC1, DCTN1, DIS3L, GNRH1, KATNB1, KIF21A, LGALS9, NDUFB8, NR5A1, PDCD1LG2, PDLIM7, PPP1R8, RPS29, SLC22A5, SUSD4, USP1, ZFPM2, ZHX3

Column: NIHMS1554664-supplement-Sup_DataSet_4.xlsx-GO_ASD_AB-Unnamed_184
Genes (21): ACSM1, ADCY4, AKR1B10, ALG14, CDKN1A, COLQ, CTBP2, DUSP10, GIPC1, IFNA5, IL13, ITGA1, ITSN2, NLRP3, NOL3, NRARP, NUDT21, PIF1, SIX2, TLN1, TNFAIP3

Column: NIHMS1554664-supplement-Sup_DataSet_4.xlsx-GO_ASD_AB-Unnamed_185
Genes (21): ABCC12, AKR1C4, CDKN2A, CDO1, ENDOG, FMN1, GPD1, GPR183, GTF3C4, HSPD1, MED16, MRGPRF, NUMA1, OPA1, OR2M5, PLA2G12A, SDR16C5, TOM1L1, UBE2B, VSTM5, YTHDF2

Column: NIHMS1554664-supplement-Sup_DataSet_4.xlsx-GO_ASD_AB-Unnamed_186
Genes (21): ACSL3, ARRB2, BMPR2, DHX38, DOCK6, DRAP1, ELFN1, GTF2F1, IFNK, ITGB1BP1, JUNB, LYN, MZB1, NDUFV1, NFKBIZ, PIGR, POP5, SGMS1, SIPA1, SYTL2, TNKS

Column: NIHMS1554664-supplement-Sup_DataSet_4.xlsx-GO_ASD_AB-Unnamed_187
Genes (19): APOE, ASXL1, COLQ, CTPS1, ETV5, GSN, KIFC3, NR2F1, PGLYRP4, SCAI, SET, SLC12A4, SYT3, TARM1, TBCD, TNFRSF21, TRIP10, TSR1, TTPA

Column: NIHMS1554664-supplement-Sup_DataSet_4.xlsx-GO_ASD_AB-Unnamed_188
Genes (19): ABCA8, BMP2, BPTF, DAPL1, DNASE1L2, GATA5, IFNA5, ITGA1, LCAT, LEMD3, PRNP, PTPA, RUVBL1, SDCBP, SDHAF2, SHANK3, SLC12A5, SMAD4, ZEB1

Column: NIHMS1554664-supplement-Sup_DataSet_4.xlsx-GO_ASD_AB-Unnamed_189
Genes (19): ADORA1, AKIRIN1, AKT1, ATP8A1, DDB1, DDIT4, F12, IFNA16, JMJD1C, KIF2C, LRRC24, MALT1, MMP24, PAWR, PLXNA4, PPP4R4, RPS3, STARD10, UNC13C

Column: NIHMS1554664-supplement-Sup_DataSet_4.xlsx-GO_ASD_AB-Unnamed_190
Genes (18): ABCC10, ATP1B1, CEBPB, COA6, DLG5, EVI5L, FKBP1B, ID4, IFNK, NKX6-1, PLA2G4B, RBSN, RPSA, SLC29A2, TBL1XR1, THBS1, TLR9, UBA2

Column: NIHMS1554664-supplement-Sup_DataSet_4.xlsx-GO_ASD_AB-Unnamed_191
Genes (17): ADAM8, ATP8B2, CCL19, CDS1, DUSP1, FEN1, GOT2, HES3, MAP2K2, MTF2, MYOF, NLRP6, NR1H2, PDHB, SERPING1, SERTAD2, TWF2

Column: NIHMS1554664-supplement-Sup_DataSet_4.xlsx-GO_ASD_AB-Unnamed_192
Genes (17): ANXA7, ATP6V1C2, CAMK4, CD226, CD34, CITED4, CTDNEP1, FMN1, HORMAD1, MASTL, MRPL1, MYD88, RAF1, RGS13, RTP3, SLC10A2, STAT3

Column: NIHMS1554664-supplement-Sup_DataSet_4.xlsx-GO_ASD_AB-Unnamed_193
Genes (17): ABCC4, ABCG8, ANXA3, CDC42EP1, CTBP2, CYRIB, IL18, INPP5K, NDUFS5, NKX2-5, PARP1, RHO, RNASE2, SHANK3, SOCS2, STAT5B, SYNE3

Column: NIHMS1554664-supplement-Sup_DataSet_4.xlsx-GO_ASD_AB-Unnamed_194
Genes (17): ADAM17, ATP5ME, BOK, CD8A, CUX1, DOCK4, DQX1, DUSP4, H3-3B, IL20RB, MED16, PIK3C2G, RFC4, RNASE3, RUVBL2, SLC25A19, TMEFF2

Column: NIHMS1554664-supplement-Sup_DataSet_4.xlsx-GO_ASD_AB-Unnamed_195
Genes (16): AP3B1, CHN1, DCLRE1C, DYNC1LI1, HSPD1, IL1B, LEP, OTOP1, PLCZ1, RNASE6, RUVBL1, SS18L1, TARDBP, THY1, UQCRFS1, ZNF354C

Column: NIHMS1554664-supplement-Sup_DataSet_4.xlsx-GO_ASD_AB-Unnamed_196
Genes (16): ABCA12, APLF, ARHGAP22, CAMK4, CHRM3, CXADR, ERN1, GATA2, GLMN, IRS1, MAPK8IP1, METAP1, PHLDB2, POU3F2, SLC25A23, SYT16

Column: NIHMS1554664-supplement-Sup_DataSet_4.xlsx-GO_ASD_AB-Unnamed_197
Genes (16): CRY2, CYRIB, EPHB2, FZD7, ITGA2, METTL23, MFGE8, MUC1, MYO10, NRXN1, PGM2, RAG2, SLIT2, UBB, USP6, WNK4

Column: NIHMS1554664-supplement-Sup_DataSet_4.xlsx-GO_ASD_AB-Unnamed_198
Genes (16): AEN, ATP1B2, BATF, BEST3, CD8A, GTF2H2, IQGAP1, LAX1, NKX2-5, NR2F2, SETMAR, SNCA, TMC1, TRAF6, UGP2, VAV3

Column: NIHMS1554664-supplement-Sup_DataSet_4.xlsx-GO_ASD_AB-Unnamed_199
Genes (15): ADORA2A, APOE, CLCF1, COX7B2, G3BP1, GRHL1, KIT, MCOLN2, OR1Q1, RPL5, RUVBL2, RXRA, SYNE4, TSEN34, ZCCHC14

Column: NIHMS1554664-supplement-Sup_DataSet_4.xlsx-GO_ASD_AB-Unnamed_200
Genes (16): APLNR, APOC1, ATF4, ATP6V1B2, BATF, BRAF, EXOSC10, GAPT, MRPS23, NDUFA3, OR1K1, PCTP, PRAME, SKOR1, TERF1, TWIST1

Column: NIHMS1554664-supplement-Sup_DataSet_4.xlsx-GO_ASD_AB-Unnamed_201
Genes (16): ATAD5, ATP6V0D2, CDKN2C, CXCL13, DRGX, EPO, GSN, INSR, LDLR, MTF1, OSBPL1A, P2RX4, RPS21, RXRA, TNFRSF14, TNRC18

Column: NIHMS1554664-supplement-Sup_DataSet_4.xlsx-GO_ASD_AB-Unnamed_202
Genes (16): ADRM1, APOE, ATM, C8A, CD36, DHX37, ETFDH, ISG20, NCK1, OR10A5, PKN1, PLCB1, PPARA, SOX11, TRRAP, WDR45B

Column: NIHMS1554664-supplement-Sup_DataSet_4.xlsx-GO_ASD_AB-Unnamed_203
Genes (16): APOC1, ATP6V1G3, CD1D, CHEK1, CSN2, CYCS, GMFG, IFNW1, NCKAP1L, NCOR2, NPIPA1, OR2D2, PAXIP1, POP7, TEAD1, ZCCHC2

Column: NIHMS1554664-supplement-Sup_DataSet_4.xlsx-GO_ASD_AB-Unnamed_204
Genes (16): AKT1, ATP8B3, CD1A, CD1C, CLP1, DDX4, FEZ1, NACA, OR4D6, PAWR, PHF21A, PREX1, SUCLG2, TBC1D5, THAP7, USP7

Column: NIHMS1554664-supplement-Sup_DataSet_4.xlsx-GO_ASD_AB-Unnamed_205
Genes (16): ADH6, CD151, CD1C, COMMD6, GNGT2, MICAL1, NOC4L, PLA2G2F, PMEPA1, PSME3, RAD9A, SLC7A10, SMARCA5, SYTL1, TLE1, TWF1

Column: NIHMS1554664-supplement-Sup_DataSet_4.xlsx-GO_ASD_AB-Unnamed_206
Genes (16): ACAP3, CD1B, CDKN1A, CHD1, EPS8, GLRX, HES4, IMPDH2, INTS5, MAML3, MUS81, NOD2, PIGK, RUNX1, SLC34A1, TEC

Column: NIHMS1554664-supplement-Sup_DataSet_4.xlsx-GO_ASD_AB-Unnamed_207
Genes (16): ABCA9, BAG3, CD1E, CD28, DCP2, LLGL1, LOXHD1, NPAP1, PPP1R3B, SERPINE2, SLC6A6, SND1, SNX27, SOX4, SUMO2, TNFRSF13C

Column: NIHMS1554664-supplement-Sup_DataSet_4.xlsx-GO_ASD_AB-Unnamed_208
Genes (16): ABCA6, ANXA9, BMP4, CLEC4G, DNAJB1, EDNRB, G6PC1, HMGB1, HMHB1, IHO1, P2RX2, PKNOX1, PLEKHH2, STIM1, TAF13, UQCRH

Column: NIHMS1554664-supplement-Sup_DataSet_4.xlsx-GO_ASD_AB-Unnamed_209
Genes (16): ANO1, ATP5MC3, FCER1G, HNRNPU, ICOSLG, IL1B, KCNH1, LCOR, LEP, NCOA6, OR51E2, RAC1, RAF1, RNASE8, SATB1, ZNF383

Column: NIHMS1554664-supplement-Sup_DataSet_4.xlsx-GO_ASD_AB-Unnamed_210
Genes (15): AIRE, GPX2, IL6, JPT1, KIF5A, LDB1, NIF3L1, OR51I1, RAP1GAP2, RNASE11, RPL23, SLC6A11, SYT2, TNFRSF13C, TRIP12

Column: NIHMS1554664-supplement-Sup_DataSet_4.xlsx-GO_ASD_AB-Unnamed_211
Genes (16): BNIP3, BUB3, CSF1, DGKB, FLRT3, ICOSLG, JAML, MYCBP, NCOR2, NEMP2, OR51Q1, OSBPL10, PPARG, TBC1D14, TDRD9, TOP6BL

Column: NIHMS1554664-supplement-Sup_DataSet_4.xlsx-GO_ASD_AB-Unnamed_212
Genes (16): AIRE, ATP2B2, ENDOV, FLCN, GATA4, IFNE, KIRREL2, LPO, NDUFV2, PER2, POM121, RGS22, SKOR2, SNCA, TLE1, ZBTB7B

Column: NIHMS1554664-supplement-Sup_DataSet_4.xlsx-GO_ASD_AB-Unnamed_213
Genes (16): CACNB3, DDX19B, EXO1, FBXO43, FLRT1, GLDC, HES5, HSBP1, IPO4, IRS2, MTSS2, MYO10, SLC52A1, VPS45, WNT4, ZBTB7B

Column: NIHMS1554664-supplement-Sup_DataSet_4.xlsx-GO_ASD_AB-Unnamed_214
Genes (16): ALOX15, ANXA4, BAG4, DDRGK1, EPM2AIP1, IFNA10, IL23R, IQGAP2, MYO1E, OR8J3, PDE12, PRKCG, RIN2, SCP2D1, STXBP1, TCP10L

Column: NIHMS1554664-supplement-Sup_DataSet_4.xlsx-GO_ASD_AB-Unnamed_215
Genes (15): ARHGAP26, ARHGEF11, ATAD2, ATG14, COX5A, DYNC1I1, FAM169A, NCOA6, OR5I1, POLD4, SERINC3, TLR4, TNFRSF4, TNFSF13, VCAM1

Column: NIHMS1554664-supplement-Sup_DataSet_4.xlsx-GO_ASD_AB-Unnamed_216
Genes (15): ATP5MC1, CASP9, CYC1, DDB1, DLL1, ERCC4, GRK5, IL23R, MPV17L, NLRP3, NMUR2, PIN1, PSD2, TLN1, ZP3

Column: NIHMS1554664-supplement-Sup_DataSet_4.xlsx-GO_ASD_AB-Unnamed_217
Genes (15): ALOX5AP, ATP13A2, ATP8A2, BEST1, BUB1B, CSTF3, FAHD1, IFNA2, IFNA21, KDM4B, LDB1, NCSTN, NLRP3, NOS1AP, PLA2G7

Column: NIHMS1554664-supplement-Sup_DataSet_4.xlsx-GO_ASD_AB-Unnamed_218
Genes (14): ABCG1, ARRB1, CIDEA, D2HGDH, DYRK1A, FGD2, HMGB1, MACO1, MTOR, OR1F1, SLAMF6, STARD13, STYXL1, TRPC4

Column: NIHMS1554664-supplement-Sup_DataSet_4.xlsx-GO_ASD_AB-Unnamed_219
Genes (15): ADIPOQ, ADORA2A, AGAP3, ATAD5, CA1, CD55, CLVS2, DISP3, FCAMR, NUP62, OR2C1, RECQL4, SKI, SYTL2, TIPE2

Column: NIHMS1554664-supplement-Sup_DataSet_4.xlsx-GO_ASD_AB-Unnamed_220
Genes (15): ADA, CTSS, DHTKD1, FZD5, LARS1, LIF, NUP62, OR13J1, PHB2, POLE, PRCP, PSMC2, SLC38A2, SNX30, WASF2

Column: NIHMS1554664-supplement-Sup_DataSet_4.xlsx-GO_ASD_AB-Unnamed_221
Genes (15): ABCF3, CCNB1, CSTF2T, FZD5, IHH, LTC4S, OR10G3, PARD3, PPP1R9A, PRKAG1, PRKRIP1, SLC39A10, SLCO1B1, THBS1, ZGLP1

Column: NIHMS1554664-supplement-Sup_DataSet_4.xlsx-GO_ASD_AB-Unnamed_222
Genes (14): ADCY3, CPNE1, EIF4A1, EOMES, IL27, LRRC4, OR6F1, PGBD5, PINK1, SHMT2, SPX, SYT8, TCP10L, VAV3

Column: NIHMS1554664-supplement-Sup_DataSet_4.xlsx-GO_ASD_AB-Unnamed_223
Genes (15): ADAMTS8, ANXA7, ARPP19, AZI2, DMTN, DOCK2, FCRL4, GLRX5, JPH2, OR5AU1, PELI1, PRKDC, RBBP4, TERB1, ZC3H12D

Column: NIHMS1554664-supplement-Sup_DataSet_4.xlsx-GO_ASD_AB-Unnamed_224
Genes (14): CDKN2D, CTBP1, CTLA4, DNAI3, DOC2A, GEN1, MMRN1, MYBPC3, NDUFB1, OR4K14, SLC37A2, SPN, TGFBR2, ZNF224

Column: NIHMS1554664-supplement-Sup_DataSet_4.xlsx-GO_ASD_AB-Unnamed_225
Genes (13): ANXA1, ARHGAP32, CARMIL2, ERN1, HFM1, OR4K15, PDCD1LG2, SNX6, SPTA1, TIRAP, TRPC3, UQCR10, ZC3H12A

Column: NIHMS1554664-supplement-Sup_DataSet_4.xlsx-GO_ASD_AB-Unnamed_226
Genes (13): ADGRB3, CHRNA10, CTLA4, DHX57, HNF1A, IFNA1, ITPR1, PPP1R2, PRKCD, RPP25, SERPINA10, SPTBN4, TAS2R1

Column: NIHMS1554664-supplement-Sup_DataSet_4.xlsx-GO_ASD_AB-Unnamed_227
Genes (13): ADAMTS18, AGAP2, CARD11, CDKN1C, EXOSC4, ICOS, P2RX4, PSMD6, RNF168, TAOK1, TAS1R3, TWF1, TXNRD2

Column: NIHMS1554664-supplement-Sup_DataSet_4.xlsx-GO_ASD_AB-Unnamed_228
Genes (13): APOE, CD36, ERAP1, KCNJ1, KIF15, LMNA, MAP1LC3B, NDUFA12, PNP, RGS8, RRS1, UBB, ZC3H12A

Column: NIHMS1554664-supplement-Sup_DataSet_4.xlsx-GO_ASD_AB-Unnamed_229
Genes (13): ASAP1, CD3E, CST2, EDC3, ERAP2, HTR2B, IMMP2L, MAS1, PDPK1, PNPLA8, RFC4, SHANK1, SHH

Column: NIHMS1554664-supplement-Sup_DataSet_4.xlsx-GO_ASD_AB-Unnamed_230
Genes (13): ABCE1, CCNF, CST1, DNAJB2, GATA6, GLS2, IFNA7, IL31RA, MLLT1, NDUFA6, PLD6, STOML2, THY1

Column: NIHMS1554664-supplement-Sup_DataSet_4.xlsx-GO_ASD_AB-Unnamed_231
Genes (12): ARRB2, CAB39, COXFA4L2, DENND5B, HARBI1, IFNA14, NRGN, OMA1, RAET1E, RHOBTB3, SAG, TSC1

Column: NIHMS1554664-supplement-Sup_DataSet_4.xlsx-GO_ASD_AB-Unnamed_232
Genes (13): AEN, AGT, CEP85, IFNA13, KIF6, LMOD3, METTL3, OR9K2, PIK3R5, PITPNC1, PPP1CC, SYK, TBC1D4

Column: NIHMS1554664-supplement-Sup_DataSet_4.xlsx-GO_ASD_AB-Unnamed_233
Genes (13): ABCA1, GMFG, IFNA17, LMOD1, MARCHF8, MPPE1, OR10A3, PPARA, RAG1, SPRY2, TSEN54, TTYH3, VAV1

Column: NIHMS1554664-supplement-Sup_DataSet_4.xlsx-GO_ASD_AB-Unnamed_234
Genes (13): CLASP2, DBNL, DNMT1, ENTPD5, FZD7, IFNA4, KIF27, LMO1, MBL2, OR10A4, SLC6A3, STXBP1, YBEY

Column: NIHMS1554664-supplement-Sup_DataSet_4.xlsx-GO_ASD_AB-Unnamed_235
Genes (13): CLEC4D, FOXL2, LATS1, NHLRC1, OR10A2, PRKACB, RASA2, SLC22A7, SPTA1, TANK, TLR9, TSC1, VCP

Column: NIHMS1554664-supplement-Sup_DataSet_4.xlsx-GO_ASD_AB-Unnamed_236
Genes (13): ABI1, B2M, COX8C, F13B, HSF1, JAM3, OR7G3, PSD3, SH3BP5, SLC22A23, TNFRSF13B, UCN, WRN

Column: NIHMS1554664-supplement-Sup_DataSet_4.xlsx-GO_ASD_AB-Unnamed_237
Genes (13): ATP5F1C, DNAJC1, ENO4, EXD3, FLG2, LRRC4B, MIF, OR7G2, PRKCD, RAG1, RIPK1, STAT6, ZFYVE9

Column: NIHMS1554664-supplement-Sup_DataSet_4.xlsx-GO_ASD_AB-Unnamed_238
Genes (13): DAB2IP, DDX21, FANCM, FCHO2, FLG, LYN, MAD2L1, OR1M1, PRKCB, SLCO2B1, SMAD3, STK40, VPS25

Column: NIHMS1554664-supplement-Sup_DataSet_4.xlsx-GO_ASD_AB-Unnamed_239
Genes (12): ADH7, CLEC4D, CPSF4L, GARNL3, LNPK, MYO1E, NOD2, OR4D5, PPP1R1B, PSMC3, PTTG1, SLCO5A1

Column: NIHMS1554664-supplement-Sup_DataSet_4.xlsx-GO_ASD_AB-Unnamed_240
Genes (12): ABCA12, ADH1B, ATP9B, B2M, DLC1, IGF2, KCNMB3, PIAS3, PLAA, RNASE9, SLC37A4, SNX22

Column: NIHMS1554664-supplement-Sup_DataSet_4.xlsx-GO_ASD_AB-Unnamed_241
Genes (12): CLPS, H1-0, KIF7, NFKBID, OGDHL, OR2K2, PODNL1, RAB5A, RAD21, STAT6, THBS1, WIPI2

Column: NIHMS1554664-supplement-Sup_DataSet_4.xlsx-GO_ASD_AB-Unnamed_242
Genes (12): ARRB1, CD3D, CLCA2, CLPX, DGKQ, ENPP1, LDLRAP1, OR2M4, PNRC2, TMEM67, TMIGD2, TRIM21

Column: NIHMS1554664-supplement-Sup_DataSet_4.xlsx-GO_ASD_AB-Unnamed_243
Genes (12): AGAP1, ARHGAP20, CD300A, FXN, HMGB1, KATNAL2, NFKBID, OR1L6, PDGFC, PER2, SLC5A6, TXNRD3

Column: NIHMS1554664-supplement-Sup_DataSet_4.xlsx-GO_ASD_AB-Unnamed_244
Genes (12): ADH5, CASP1, FADD, HDGFL3, KIFC2, LAIR1, OR1L3, PAFAH2, PIK3R1, PLA2G12B, PRKAA1, STK31

Column: NIHMS1554664-supplement-Sup_DataSet_4.xlsx-GO_ASD_AB-Unnamed_245
Genes (12): ASPH, BMERB1, CD320, ERI2, INPP5K, MITD1, OR1L8, OTUB1, PAM, PRKG2, RHOH, RPLP1

Column: NIHMS1554664-supplement-Sup_DataSet_4.xlsx-GO_ASD_AB-Unnamed_246
Genes (12): ABCA3, APOA2, ARHGAP29, FADD, GFPT1, GPS2, MTTP, OR1N2, PGAP1, STAT3, TERF2IP, VIP

Column: NIHMS1554664-supplement-Sup_DataSet_4.xlsx-GO_ASD_AB-Unnamed_247
Genes (12): GNA12, IL7R, LMBRD1, OR1N1, PLK1, PREB, RAPGEF6, SLCO1C1, SND1, STAT3, TXNRD1, ZBED3

Column: NIHMS1554664-supplement-Sup_DataSet_4.xlsx-GO_ASD_AB-Unnamed_248
Genes (12): ACAA2, CHTF8, EPB41, EPHB2, GUCA1C, IFNA5, IL12A, IL7R, OR2AT4, OXCT2, PIWIL2, SLC38A4

Column: NIHMS1554664-supplement-Sup_DataSet_4.xlsx-GO_ASD_AB-Unnamed_249
Genes (12): ATP13A2, ATP5ME, ENPP1, IFNA16, IL12A, LGALS9, MTOR, OR10H3, PARP16, PRRT2, SLC7A1, SWAP70

Column: NIHMS1554664-supplement-Sup_DataSet_4.xlsx-GO_ASD_AB-Unnamed_250
Genes (12): ADM, ARHGAP24, CHD3, DUSP26, EME2, ETFRF1, INPP5D, OR10H2, OTUB1, PRELID1, SLC38A6, ZFYVE28

Column: NIHMS1554664-supplement-Sup_DataSet_4.xlsx-GO_ASD_AB-Unnamed_251
Genes (11): CARMIL2, DGKZ, DNAI2, FAN1, GPR183, GRXCR1, MEN1, NCOA2, OR52A5, PRELID1, RAP1GDS1

Column: NIHMS1554664-supplement-Sup_DataSet_4.xlsx-GO_ASD_AB-Unnamed_252
Genes (12): APLF, ARHGAP35, BPTF, CCNB1, CNOT7, EGF, FASTKD5, NCOR1, OR1A1, SERPING1, SIN3A, SOCS5

Column: NIHMS1554664-supplement-Sup_DataSet_4.xlsx-GO_ASD_AB-Unnamed_253
Genes (12): ABCG1, ALCAM, ATF7IP, BUB1, CHD7, DRD2, GCGR, OR1A2, PCTP, PTPN22, RGS3, TSEN15

Column: NIHMS1554664-supplement-Sup_DataSet_4.xlsx-GO_ASD_AB-Unnamed_254
Genes (12): ABCG4, ADRA2A, DCLRE1A, G6PC3, GIT2, OR8I2, PIK3CD, PPP1R3G, ROCK2, SETMAR, SOCS5, SPTBN4

Column: NIHMS1554664-supplement-Sup_DataSet_4.xlsx-GO_ASD_AB-Unnamed_255
Genes (12): APC, CARNS1, CTPS1, DOCK1, FGB, GRTP1, NKX1-1, OR4C11, PRELID3A, SDR16C5, SHC1, SMG5

Column: NIHMS1554664-supplement-Sup_DataSet_4.xlsx-GO_ASD_AB-Unnamed_256
Genes (12): ATP5MF, BNIP2, ITPR1, LMOD2, OR8U1, PCYT1A, PIK3CD, PRNP, SLC13A5, SLFN11, TAOK3, TATDN3

Column: NIHMS1554664-supplement-Sup_DataSet_4.xlsx-GO_ASD_AB-Unnamed_257
Genes (11): ALOX15, ATP5PO, CD8B, HSPA6, IQGAP1, OR4X2, PRR5L, SLC16A3, SLC7A11, TRIAP1, TSN

Column: NIHMS1554664-supplement-Sup_DataSet_4.xlsx-GO_ASD_AB-Unnamed_258
Genes (11): ABCD2, ARHGAP17, CDK4, CEBPA, DNASE1, MALT1, OR10V1, PTPRO, S1PR1, SNX7, TTYH2

Column: NIHMS1554664-supplement-Sup_DataSet_4.xlsx-GO_ASD_AB-Unnamed_259
Genes (12): ANG, CEBPB, CHCHD10, CHD2, FEZ2, FLI1, KLHL6, NUP35, OR5A1, PDPK1, PPP1R1A, TNFRSF11A

Column: NIHMS1554664-supplement-Sup_DataSet_4.xlsx-GO_ASD_AB-Unnamed_260
Genes (12): BBS5, BCL2L1, CACNA1A, CLEC7A, GJA1, OR5A2, PKIB, POLG2, RNASEK, SWSAP1, THEMIS, TOM1L1

Column: NIHMS1554664-supplement-Sup_DataSet_4.xlsx-GO_ASD_AB-Unnamed_261
Genes (12): AKT1, CCL19, DDX23, EXOSC10, FDX2, MERTK, MICAL1, OR5B12, PRKCI, RASGRP1, SGSM2, UBA52

Column: NIHMS1554664-supplement-Sup_DataSet_4.xlsx-GO_ASD_AB-Unnamed_262
Genes (11): BCAS3, BEST4, DGKE, DNAH12, FABP1, MYD88, NIBAN1, NME6, OR5B2, SLFN14, THEMIS

Column: NIHMS1554664-supplement-Sup_DataSet_4.xlsx-GO_ASD_AB-Unnamed_263
Genes (10): ARHGDIA, C1QB, CCL19, MPC2, MTBP, OR9I1, RUVBL1, UBASH3B, USP44, WDFY3

Column: NIHMS1554664-supplement-Sup_DataSet_4.xlsx-GO_ASD_AB-Unnamed_264
Genes (10): ANXA5, C1QA, MYO1D, OR9G4, PRKCA, PWP1, SP3, TBCD, WASHC2C, XPR1

Column: NIHMS1554664-supplement-Sup_DataSet_4.xlsx-GO_ASD_AB-Unnamed_265
Genes (11): ARFIP1, ATP8B2, CCR9, CD7, DDX10, MOS, OR5AR1, RNASE12, RPTOR, SPRY2, WNT3A

Column: NIHMS1554664-supplement-Sup_DataSet_4.xlsx-GO_ASD_AB-Unnamed_266
Genes (11): ABCG8, ADCY8, CHAD, DCP2, DNHD1, DNMT3L, EXO1, OR5AP2, RNASE4, SAP30L, STAT5B

Column: NIHMS1554664-supplement-Sup_DataSet_4.xlsx-GO_ASD_AB-Unnamed_267
Genes (9): APP, GNA14, KLF4, LIG4, OR8J1, RAD51B, SFXN5, SYTL3, TNKS

Column: NIHMS1554664-supplement-Sup_DataSet_4.xlsx-GO_ASD_AB-Unnamed_268
Genes (9): ABCA1, DAB2IP, GNAQ, IL20RB, MEI4, NLRP10, OR5T3, SAE1, SLC20A1

Column: NIHMS1554664-supplement-Sup_DataSet_4.xlsx-GO_ASD_AB-Unnamed_269
Genes (11): BIVM-ERCC5, DDX28, DGKI, HRAS, LEP, NLRP12, OR10H5, SLC4A10, SPTBN2, STOML2, TLR4

Column: NIHMS1554664-supplement-Sup_DataSet_4.xlsx-GO_ASD_AB-Unnamed_270
Genes (11): ABCA12, ADGRE1, AMER2, ERCC4, EVI5L, GLMN, GTF2H5, MYC, OR10AD1, PAFAH2, RUVBL2

Column: NIHMS1554664-supplement-Sup_DataSet_4.xlsx-GO_ASD_AB-Unnamed_271
Genes (10): ARHGEF19, CLCF1, DDX41, GRHL3, OR4D9, OSBPL10, PLAA, RAG2, TOM1L2, ZFYVE1
